Source: Rummagene, which extracts columns of genes from supplementary tables. Genes are given as human symbols even where the study used another organism, and not in the table's order.

Genes (5): NDEL1 CPNE4 DPP6 PSD3 SEMA3A
Column: JDI-15-52-s002.xlsx-Table_S5-Table_S5_Varians_found_by_PhenoScanner_in_8_protective_alleles_nearest_genes
Caption: of 38 MIDD patients with the m.3243A > G mutation from 10 pedigrees (Table **S1**)  Table S1 | Clinical information of the 38 discovery samples and 13 validation samplesTable S2 | Clinical information statistics of early and late onset samples in the 38 discovery samplesTable S3 | Kinship matrix of the 38 discovery samplesTable S4 | Clinical information of the 407 samples used to construct polygenic risk scoresTable S5 | Variants found by PhenoScanner in eight protective alleles’ nearest genesTable S6 | Eight protective alleles nearest genes’ connected genes found by the STRING database  Click here for additional data file

Genes (8): NECTIN3 GBA1 PLXNA1 TGM4 ANKRD6 CFAP47 KCNC1 LIMK1
Column: JDI-15-52-s002.xlsx-Table_S6-Table_S6_8_protective_alleles_nearest_genes_connected_genes_found_by_the_STRING_database

Genes (8): GCG PLXNA2 KCND2 ANO7 LINGO2 TMEM63C DEFA5 REG1A
Column: JDI-15-52-s002.xlsx-Table_S6-Unnamed_1

Genes (8): APBB3 KCND3 DEFA6 TMTC4 PLXNA3 REG1B GFRA2 MSMB
Column: JDI-15-52-s002.xlsx-Table_S6-Unnamed_2

Genes (8): KCNIP1 PLXNA4 ARF6 RRAS USH1C GPD2 NIPAL1 DISC1
Column: JDI-15-52-s002.xlsx-Table_S6-Unnamed_3

Genes (8): VCL DYNC1H1 AURKA SLC45A3 GSK3B PLXNC1 NLGN4X KCNIP2
Column: JDI-15-52-s002.xlsx-Table_S6-Unnamed_4

Genes (8): NRP1 BLOC1S5 STEAP2 YWHAE KCTD4 DYNLL1 IGLON5 PNMA2
Column: JDI-15-52-s002.xlsx-Table_S6-Unnamed_5

Genes (8): CAMK2N2 NRP2 KLK2 ZC3H12A TACC3 EXTL3 PNRC2 IL1RAPL2
Column: JDI-15-52-s002.xlsx-Table_S6-Unnamed_6

Genes (7): KLK3 CBLN4 PRNP JUP FN1 TAF1 PABPC5
Column: JDI-15-52-s002.xlsx-Table_S6-Unnamed_7

Genes (7): CDK5 TBL1X KATNA1 PRSS3 KLKB1 FRMD4B PAFAH1B1
Column: JDI-15-52-s002.xlsx-Table_S6-Unnamed_8

Genes (6): PIP FYN CDK5R1 TGIF2LX KCNA4 LGI1
Column: JDI-15-52-s002.xlsx-Table_S6-Unnamed_9

Genes (7): CPNE4 NDEL1 REG3A SEMA3A DPP6 PCDH11X PSD3
Column: JDI-15-52.nxml--Nearest_Gene1
Caption: Through Ki‐GCN, we identified eight independent variants (Table **1**)  Details of eight variants selected by Ki‐GCNREG3ACPNE4SEMA3ADPP6PSD3CASC16NDEL1PCDH11X

Paper: PMC10759726
